Paper: PMC10776874
Source: Rummagene, which extracts columns of genes from supplementary tables. Genes are given as human symbols even where the study used another organism, and not in the table's order.

Column: 41467_2023_44556_MOESM5_ESM.xlsx-Conjugated_antibodies-Target
Caption: Fixation/Permeabilization kit (BD biosciences/eBioscience). Staining of phosphorylated proteins was performed using fixation buffer (Biologend; 4**2**)  Supplementary data 2
Genes (13): CD200R1, CD4, CLEC7A, CSF1R, CX3CR1, ITGAM, L1CAM, MAP1LC3B, MBP, P2RY12, PDGFRA, PTPRC, TREM2
